Paper: PMC10010018
Source: Rummagene, which extracts columns of genes from supplementary tables. Genes are given as human symbols even where the study used another organism, and not in the table's order.

Column: 13023_2023_2649_MOESM2_ESM.docx-1-AKT1
Caption: Since **2**  Additional file 2: Table S1. Other antibodies and special stain used in this study. Table S2. The gene panel used in this study (n=56). Table S3. Multisystem ALK-positive histiocytosis with hematopoietic involvement reported in the literature. Table S4. Multisystem ALK-positive histiocytosis without hematopoietic involvement reported in the literature. Table S5. Single-system of ALK-positive histiocytosis reported in the literature
Genes (5): CDK6 FGF19 KDR NTRK2 SMO

Column: 13023_2023_2649_MOESM2_ESM.docx-1-ALK
Genes (5): CDKN2A FGF3 KIT NTRK3 STK11

Column: 13023_2023_2649_MOESM2_ESM.docx-1-ARAF
Genes (5): CTNNB1 FGF4 KRAS PDGFRA TP53

Column: 13023_2023_2649_MOESM2_ESM.docx-1-ATM
Genes (5): CYP2D6 FGFR1 MAP2K1 PIK3CA TSC1

Column: 13023_2023_2649_MOESM2_ESM.docx-1-BIM
Genes (5): DDR2 FGFR2 MET PTCH1 TSC2

Column: 13023_2023_2649_MOESM2_ESM.docx-1-BRAF
Genes (5): DPYD FGFR3 MTOR PTEN UGT1A1
